Paper: PMC9534837 (part 1 of 2)
Gene lists read by software from the paper's tables and supplementary files (Rummagene). Names were converted to human gene symbols, whatever the organism studied; row order is not kept.

Column: 41421_2022_445_MOESM5_ESM.xlsx-Signatures_for_top100_genes-Sustaining_proliferative_signaling
Caption: STMN1, and MDK, were semi-automatically assigned to the traditional cancer hallmark framework (Supplementary Table **S4**)  Supplementary Table S4 Overview of the top100 overexpressed genes in mEPC
Genes (22): CKS1B, IGF2, TOP2A, CDKN2A, PPP1R14A, POLR2F, UBE2C, PFDN2, CENPF, RAN, UBE2S, MDK, CENPW, PSMD8, RPS27A, PDCD5, PSMC4, RPS27, SNRPD1, STMN1, RPS3, RANBP1

Column: 41421_2022_445_MOESM5_ESM.xlsx-Signatures_for_top100_genes-Evading_growth_suppressors_contact_inhibition
Caption: STMN1, and MDK, were semi-automatically assigned to the traditional cancer hallmark framework (Supplementary Table **S4**)  Supplementary Table S4 Overview of the top100 overexpressed genes in mEPC
Genes (10): RPS3, CD9, S100A10, APOA1, CDKN2A, SPINT2, IGFBP2, MDK, IGF2, OLFM4

Column: 41421_2022_445_MOESM5_ESM.xlsx-Signatures_for_top100_genes-Genomic_instability_mutation
Caption: STMN1, and MDK, were semi-automatically assigned to the traditional cancer hallmark framework (Supplementary Table **S4**)  Supplementary Table S4 Overview of the top100 overexpressed genes in mEPC
Genes (8): UBE2S, UBE2C, RPS27A, NME4, TOP2A, PSMC4, PSMD8, DDX1

Column: 41421_2022_445_MOESM5_ESM.xlsx-Signatures_for_top100_genes-Unnamed_3
Caption: STMN1, and MDK, were semi-automatically assigned to the traditional cancer hallmark framework (Supplementary Table **S4**)  Supplementary Table S4 Overview of the top100 overexpressed genes in mEPC
Genes (14): CENPW, FOXA3, CCT2, CCT5, TOP2A, RPS27A, DDX1, UBE2C, H1-0, CCT3, IGF2, CENPF, FBL, RAN

Column: 41421_2022_445_MOESM5_ESM.xlsx-Signatures_for_top100_genes-Unnamed_5
Caption: STMN1, and MDK, were semi-automatically assigned to the traditional cancer hallmark framework (Supplementary Table **S4**)  Supplementary Table S4 Overview of the top100 overexpressed genes in mEPC
Genes (12): HMGA2, CBX3, HMGB2, HMGA1, PTMA, HMGB1, HMGB3, PIH1D1, ANP32E, RUVBL1, NASP, CENPW

Column: 41421_2022_445_MOESM5_ESM.xlsx-Signatures_for_top100_genes-Invasion_and_metastasis
Caption: STMN1, and MDK, were semi-automatically assigned to the traditional cancer hallmark framework (Supplementary Table **S4**)  Supplementary Table S4 Overview of the top100 overexpressed genes in mEPC
Genes (19): CCT2, CCT3, RPS7, RPL35, RPS11, CCT5, NUCLEOLIN, CKS1B, RPL8, RPS15A, RPS16, RPL28, RPS3, RPS21, RPL13A, SUB1, RPL18A, DDX1, RPS5

Column: 41421_2022_445_MOESM5_ESM.xlsx-Signatures_for_top100_genes-Angiogenesis
Caption: STMN1, and MDK, were semi-automatically assigned to the traditional cancer hallmark framework (Supplementary Table **S4**)  Supplementary Table S4 Overview of the top100 overexpressed genes in mEPC
Genes (6): PSMD8, RPS27A, GPC3, EGLN2, S100A4, PSMC4

Column: 41421_2022_445_MOESM5_ESM.xlsx-Signatures_for_top100_genes-Immune_response
Caption: STMN1, and MDK, were semi-automatically assigned to the traditional cancer hallmark framework (Supplementary Table **S4**)  Supplementary Table S4 Overview of the top100 overexpressed genes in mEPC
Genes (13): HSPA6, PTMS, S100A4, IGF2, UBE2C, IGFBP2, APOE, CXCL5, RPS27, MDK, STMN1, ADIRF, APOC1

Column: 41421_2022_445_MOESM5_ESM.xlsx-Signatures_for_top100_genes-Adaptive_immune_system
Caption: STMN1, and MDK, were semi-automatically assigned to the traditional cancer hallmark framework (Supplementary Table **S4**)  Supplementary Table S4 Overview of the top100 overexpressed genes in mEPC
Genes (11): HSPA6, POLR2F, APRT, OLFM4, PSMC4, CCT2, PLD3, PSMD8, TF, UBE2S, UBE2C

Column: 41421_2022_445_MOESM5_ESM.xlsx-Signatures_for_top100_genes-Deregulating_cellular_energetic
Caption: STMN1, and MDK, were semi-automatically assigned to the traditional cancer hallmark framework (Supplementary Table **S4**)  Supplementary Table S4 Overview of the top100 overexpressed genes in mEPC
Genes (6): APOE, APOC1, PLD3, RAN, APOA1, APOA2

Column: 41421_2022_445_MOESM5_ESM.xlsx-Signatures_for_top100_genes-Unnamed_15
Caption: STMN1, and MDK, were semi-automatically assigned to the traditional cancer hallmark framework (Supplementary Table **S4**)  Supplementary Table S4 Overview of the top100 overexpressed genes in mEPC
Genes (8): IGFBP2, APOA2, PDIA6, APOA1, IGF2, APOE, GPC3, TF

Column: 41421_2022_445_MOESM5_ESM.xlsx-Signatures_for_top100_genes-Stem_cell-like_programs
Caption: STMN1, and MDK, were semi-automatically assigned to the traditional cancer hallmark framework (Supplementary Table **S4**)  Supplementary Table S4 Overview of the top100 overexpressed genes in mEPC
Genes (29): RPL13, RPS7, NME4, RPL13A, RPL18A, RPS12, RPS5, RPL35A, KRT17, RPS27, EIF3K, RPS18, CKS1B, POLR2F, RPS19, MT1G, TOP2A, SNRPD1, RPL28, RPS10, FBL, RPS3, RPL8, MT1H, NUCLEOLIN, CCT5, APOE, RPS16, RPS2

Column: 41421_2022_445_MOESM5_ESM.xlsx-Signatures_for_top100_genes-Duodenal_stem_cells
Caption: STMN1, and MDK, were semi-automatically assigned to the traditional cancer hallmark framework (Supplementary Table **S4**)  Supplementary Table S4 Overview of the top100 overexpressed genes in mEPC
Genes (16): CCT5, DMBT1, STMN1, TOMM40, CD9, CENPF, OLFM4, MT1G, NUCLEOLIN, TOP2A, FBL, EEF1B2, EIF3K, CCT2, REG1A, RAN

Column: 41421_2022_445_MOESM5_ESM.xlsx-Signatures_for_top100_genes-Fetal_normal_intestinal_epithelial_markers
Caption: STMN1, and MDK, were semi-automatically assigned to the traditional cancer hallmark framework (Supplementary Table **S4**)  Supplementary Table S4 Overview of the top100 overexpressed genes in mEPC
Genes (6): PRAP1, MT1G, APOA2, MT1H, KRT20, APOA1

Column: 41421_2022_445_MOESM5_ESM.xlsx-Signatures_for_top100_genes-Fetal_normal_gastric_epithelial_markers
Caption: STMN1, and MDK, were semi-automatically assigned to the traditional cancer hallmark framework (Supplementary Table **S4**)  Supplementary Table S4 Overview of the top100 overexpressed genes in mEPC
Genes (6): OLFM4, APOA1, MT1G, KRT20, MT1H, PHGR1

Column: 41421_2022_445_MOESM5_ESM.xlsx-Signatures_for_top100_genes-Mature_enterocyte_marker
Caption: STMN1, and MDK, were semi-automatically assigned to the traditional cancer hallmark framework (Supplementary Table **S4**)  Supplementary Table S4 Overview of the top100 overexpressed genes in mEPC
Genes (5): PHGR1, MDK, APOA1, ADIRF, PRAP1

Column: 41421_2022_445_MOESM5_ESM.xlsx-Signatures_for_top100_genes-Gastric_mature_pit_cells
Caption: STMN1, and MDK, were semi-automatically assigned to the traditional cancer hallmark framework (Supplementary Table **S4**)  Supplementary Table S4 Overview of the top100 overexpressed genes in mEPC
Genes (7): KRT20, CEACAM5, FOXA3, H1-0, SPINT2, MT1G, PHGR1

Column: 41421_2022_445_MOESM5_ESM.xlsx-Signatures_for_top100_genes-Gastric_isthmus_cells
Caption: STMN1, and MDK, were semi-automatically assigned to the traditional cancer hallmark framework (Supplementary Table **S4**)  Supplementary Table S4 Overview of the top100 overexpressed genes in mEPC
Genes (9): NUCLEOLIN, CCT5, S100A10, UBE2C, STMN1, CENPF, TOP2A, PDIA6, RAN

Column: 41421_2022_445_MOESM5_ESM.xlsx-Signatures_for_top100_genes-RNA_metabolism_translational_control
Caption: STMN1, and MDK, were semi-automatically assigned to the traditional cancer hallmark framework (Supplementary Table **S4**)  Supplementary Table S4 Overview of the top100 overexpressed genes in mEPC
Genes (32): RPS27A, RPS27, RPS7, NUCLEOLIN, RPS3, RPS24, RPL28, RPL35, RPS10, SNRPE, RPS2, RPS18, RPL35A, SNRPF, RPL18A, PSMC4, RPS19, SNRPD1, RPL13A, RPL36A, RPS5, DDX1, RPS12, SYMPK, RPS21, RPL13, RPS15A, POLR2F, RPS11, RPS16, PSMD8, RPL8

Column: 41421_2022_445_MOESM5_ESM.xlsx-Signatures_for_top100_genes-Post-translational_modification
Caption: STMN1, and MDK, were semi-automatically assigned to the traditional cancer hallmark framework (Supplementary Table **S4**)  Supplementary Table S4 Overview of the top100 overexpressed genes in mEPC
Genes (24): APOA2, PDIA6, PFDN2, CDKN2A, RPS2, RPS27A, PSMC4, PAFAH1B3, UBE2S, UBE2C, CCT5, CCT3, APOE, LY6D, APOA1, TF, PDCD5, TOP2A, GPC3, CCT2, HSPA6, CEACAM5, TRAPPC6A, PSMD8

Column: 41421_2022_445_MOESM5_ESM.xlsx-Signatures_for_top100_genes-Chr19q13
Caption: STMN1, and MDK, were semi-automatically assigned to the traditional cancer hallmark framework (Supplementary Table **S4**)  Supplementary Table S4 Overview of the top100 overexpressed genes in mEPC
Genes (27): TRAPPC6A, RPS5, CEACAM5, IRF2BP1, RPL28, PLD3, RPS16, EIF3K, RPS19, RPL13A, UBE2S, EGLN2, PSMD8, PPP1R14A, SYMPK, FOXA3, APOC1, PAFAH1B3, RPS11, DMKN, PSMC4, TOMM40, APOE, PDCD5, FBL, SPINT2, DMWD

Column: 41421_2022_445_MOESM5_ESM.xlsx-Detailed_evidence_for_markers-Gene
Caption: STMN1, and MDK, were semi-automatically assigned to the traditional cancer hallmark framework (Supplementary Table **S4**)  Supplementary Table S4 Overview of the top100 overexpressed genes in mEPC
Genes (62): RPS3, SNRPF, RPS27, RPS11, STMN1, DDX1, S100A10, S100A4, RPL18A, NME4, RPL35, BEX1, PFDN2, RPL35A, NUCLEOLIN, RAN, MDK, MT1G, IRF2BP1, RPS7, TOMM40, RANBP1, RPS18, CXCL5, RPS21, RPS19, RPS5, RPS27A, RPS2, CENPF, CD9, APRT, PRSS1, RPL13, RPL13A, RPS15A, MRPS34, CEACAM5, POLR2F, RPS24, TF, MT1H, PTMS, KRT17, H1-0, GPC3, RPS16, KRT20, RPS10, PPP1R14A, PDIA6, SNRPE, TOP2A, RPL28, FBL, UBE2C, RPL8, EEF1B2, DLK1, EIF3K, RPL36A, RPS12

Column: 41421_2022_445_MOESM8_ESM.xlsx-malignant_type1-gene
Caption: OLFM4, MUC2 or gastric cell-like (LYZ, PGC, MUC6) markers (Fig. 3c, d; Supplementary Table **S7**)  Supplementary Table S7 Malignant epithelial cell subtypes Top100 DEGs
Genes (98): TSPAN13, ANG, MT-ND4, ZNF793, RPS6, RPL3, MT-ND4L, CREB3L1, VMO1, RPS19, COX7C, PIGR, PRDX2, TPT1, GP2, MT-ND2, EEF1B2, ELAPOR1, ENC1, LYZ, RPL32, RPL36, MT-ATP6, REG4, UBL5, MT-CO3, RPS18, RPS11, ODAM, FMOD, IGFBP2, DKK4, IQGAP2, COPE, RPL15, RPS21, CLDN18, MT-ND5, RPS23, THBS2, UBA52, REG3A, FOXA3, RPS8, SERPINB6, AZGP1, BCAS1, RABAC1, BPIFB1, VSIG1, TPM2, ASGR1, APOA2, RPS27, MT-CYB, RGS5, RPL7A, RPL13A, EIF3G, VSIG2, RPL34, ENTPD5, CLDN2, RPS15, PGC, ZFPM1, PDIA2, FABP1, RNASE1, SLC28A2, SERPINA1, MUC6, RPS28, RPS12, TM4SF5, GCNT1, RPL7, RPL27A, RPS29, OLFM4, TFF1, CA9, RPL26, QSOX1, MT-ND3, RPL18A, GSTM3, RPL12, RPSA, CTSE, GALNT6, RPL14, CLU, EEF2, MMP1, NDUFB7, TFF3, RPL21

Column: 41421_2022_445_MOESM8_ESM.xlsx-malignant_type2-gene
Caption: OLFM4, MUC2 or gastric cell-like (LYZ, PGC, MUC6) markers (Fig. 3c, d; Supplementary Table **S7**)  Supplementary Table S7 Malignant epithelial cell subtypes Top100 DEGs
Genes (98): GPX4, IFI27, TFF3, CAVIN3, HSPB1, PSMA2, CEACAM5, CXCL5, HLA-DPA1, PYCARD, NNMT, LY6D, SPINK1, TYMP, COXFA4L3, PHGR1, BST2, PLAU, G0S2, HLA-C, RPS10, S100A4, WFDC2, SPCS2, LCN2, MMP7, KRT17, MGMT, LGALS1, SFTA2, CD59, S100A2, RNASEH2C, CTSD, CYB5B, HLA-DRB5, FGG, CAPS, RARRES1, EMP2, TCN1, DCBLD2, UNC93B1, CYBA, COX6A1, RHOD, NDUFC2, DPEP1, IGFBP7, SAA1, UCP2, TGFBI, ARPC1B, DDIT4, EHF, CST6, CD47, LY6E, IFITM3, BBLN, CXCL2, CXCL3, TAF1D, SLC4A7, S100A8, FGB, GSTP1, ELF3, B2M, RPS4Y1, CALHM6, CEACAM7, CD9, CTSC, CCND2, CLDN4, TM4SF1, PMEPA1, ANXA1, PRSS23, KRT7, TNNT1, SAA2, HLA-DRA, KLK5, HLA-B, TFF2, PERP, S100A9, PRAP1, HLA-DRB1, TNFSF10, CD74, FHL2, KRT19, CLDN3, EPCAM, PSMB9

Column: 41421_2022_445_MOESM8_ESM.xlsx-malignant_type3-gene
Caption: OLFM4, MUC2 or gastric cell-like (LYZ, PGC, MUC6) markers (Fig. 3c, d; Supplementary Table **S7**)  Supplementary Table S7 Malignant epithelial cell subtypes Top100 DEGs
Genes (98): USP14, SPOCK2, RIMKLB, ENSA, UGT2B7, UBE2L3, CAMTA1, HSPG2, PCBP1, CST2, UGT2B11, CDC6, GJA1, RNF19A, MXRA5, CAMK2N1, HAGH, CTBP1, RNPS1, NECTIN2, NEB, RALBP1, ACTG1, TRIOBP, AKR1C2, XRCC6, MYOM1, HDGF, NDUFV2, ATP5IF1, CALM3, MACF1, CAPZB, ATP6V1E1, MRFAP1, MYH9, C8G, MMP24OS, TAGLN2, PIK3C2G, RAD21, SPP1, MSLN, CRP, UQCR10, SUN2, CHMP1B, PFDN2, SELENOP, VCAN, LYPD6B, H1-0, COX7A1, AGRN, COMP, F11R, ITGB1, SRRM2, LLGL2, ACTB, FAM107B, ATP5ME, SPTBN1, MAL2, MITF, CES1, S100A14, ST13, COL18A1, ACTN4, MYL12A, FXYD2, SLC1A5, ALDH1A2, HOXB7, SNRPA1, MTCL1, CLDN1, SLC14A1, SLBP, CAV2, JOSD1, HP1BP3, GNAS, CDC42, GNB1, STMN1, NSD2, UBE2I, MT1H, PDZK1, PPL, COL6A1, ATP2A2, HCFC1R1, MORF4L1, GLS, SLC39A10

Column: 41421_2022_445_MOESM12_ESM.xlsx-CD4_TN-gene
Caption: By clustering T cells and natural killer (NK) cells (n = 50,871; Supplementary Table **S11**)  Supplementary Table S11 T and NK subsets Top50 DEGs
Genes (44): SERINC5, PDE3B, SESN3, SOCS3, FOXP1, CD83, GPR183, SORL1, THEM4, RIPOR2, ZFP36, MAL, PIK3IP1, CD40LG, DGKA, SELL, IL6ST, PABPC1, IGFBP7, LEF1, LMNA, CD4, TIMP1, IL7R, RPS3A, TPT1, ZFP36L2, ATM, AQP3, FOS, KLF2, JUNB, SARAF, BIRC3, AREG, CD55, LDHB, CCR7, TCF7, NOSIP, TSHZ2, NFKBIA, TNFAIP3, FTH1

Column: 41421_2022_445_MOESM12_ESM.xlsx-CD4_Treg-gene
Caption: By clustering T cells and natural killer (NK) cells (n = 50,871; Supplementary Table **S11**)  Supplementary Table S11 T and NK subsets Top50 DEGs
Genes (48): PKM, CXCL13, TSHZ2, TBC1D4, GBP2, FOXP3, SOD1, UGP2, RGS1, ENTPD1, IL2RA, NMB, IL32, SPOCK2, TNFRSF18, TNFRSF4, UCP2, MAGEH1, CTSC, ICOS, DNPH1, BIRC3, CTLA4, CARD16, BATF, RTKN2, CD27, DUSP4, NAMPT, SOX4, TYMP, PMAIP1, GPX1, TIGIT, LTB, TNFRSF1B, CORO1B, PHLDA1, STAM, ARID5B, SAT1, TNFRSF9, LAIR2, ICA1, GADD45A, CREM, LAYN, CD4

Column: 41421_2022_445_MOESM12_ESM.xlsx-CD8_TRM-gene
Caption: By clustering T cells and natural killer (NK) cells (n = 50,871; Supplementary Table **S11**)  Supplementary Table S11 T and NK subsets Top50 DEGs
Genes (44): MSH3, CD8A, CLU, CD52, ZNF683, CCL3L3, STK17B, SMPD3, TMEM107, H1-3, LGALS1, XCL1, PIGR, CD9, ITGA1, CAPG, CLEC2B, H1-10, CXCR4, KLF6, TXNIP, RUNX3, PTGER4, CCL5, CD7, HOPX, CD24, PRMT9, TNFAIP3, LDLRAD4, CCL4L2, H1-2, NCF1, H1-4, CD8B, SAMSN1, SPRY1, MUC5B, KLRC1, JUND, CD69, LAIR1, H3-3B, CD2

Column: 41421_2022_445_MOESM12_ESM.xlsx-CD8_TEFF-gene
Caption: By clustering T cells and natural killer (NK) cells (n = 50,871; Supplementary Table **S11**)  Supplementary Table S11 T and NK subsets Top50 DEGs
Genes (50): DNAJB4, HSPA1B, CD74, LYST, ZFAND2A, APOBEC3G, ITM2A, HSPA6, EOMES, AOAH, SLAMF7, GZMM, CCL5, SAMD3, CMC1, ARAP2, CD8A, HLA-DRA, KLRG1, BAG3, LYAR, SH2D1A, CST7, HLA-DPA1, GIMAP4, GZMH, ATM, HSP90AA1, PPP1R14B, HSPB1, CD8B, HSPE1, CD81, GZMA, GIMAP7, NKG7, COTL1, HSPA1A, DNAJA4, GZMK, RESF1, PLAAT4, SERPINH1, ERN1, ITM2C, HLA-DPB1, CLDND1, DTHD1, HLA-DQA1, F2R

Column: 41421_2022_445_MOESM12_ESM.xlsx-CD8_TEX-gene
Caption: By clustering T cells and natural killer (NK) cells (n = 50,871; Supplementary Table **S11**)  Supplementary Table S11 T and NK subsets Top50 DEGs
Genes (44): HLA-DRB1, XAF1, ISG20, SAMD9, IFI27, TFF3, RBPJ, JCHAIN, MX1, PTMS, PARP14, GZMB, TRIM22, MX2, HAVCR2, TYMP, IFIT1, BST2, EIF2AK2, IFNG, CCL3, IFI44, CCL5, OASL, LAG3, CXCL13, IFIT3, GZMA, OAS1, LY6E, ISG15, EPSTI1, IFI35, IFI44L, SPINK1, RNF213, RPS26, IFI6, SAMD9L, RSAD2, STAT1, GBP1, PARP9, IFIT2

Column: 41421_2022_445_MOESM12_ESM.xlsx-CD8_TEM-gene
Caption: By clustering T cells and natural killer (NK) cells (n = 50,871; Supplementary Table **S11**)  Supplementary Table S11 T and NK subsets Top50 DEGs
Genes (50): MT1X, ZNF331, SERTAD1, FOSB, MT2A, VIM, JUND, JUN, YPEL5, BTG2, CST7, RGCC, CREM, TUBA4A, KLF2, LMNA, YBX3, IFNG, TNFAIP3, GADD45B, JUNB, CD44, CCL3L3, UBE2S, DUSP2, NR4A2, ANXA1, TUBB4B, MT1E, DUSP4, CRTAM, SRGN, FOS, GZMK, SRSF7, MYADM, CCL4, CCL4L2, CRIP1, METRNL, ZFP36, TNFSF9, CXCR4, EZR, DUSP1, DNAJA1, TSC22D3, EGR1, SRSF2, FAM177A1

Column: 41421_2022_445_MOESM12_ESM.xlsx-CD8_MAIT-gene
Caption: By clustering T cells and natural killer (NK) cells (n = 50,871; Supplementary Table **S11**)  Supplementary Table S11 T and NK subsets Top50 DEGs
Genes (48): CA2, CAPG, IFI44, S100A6, CTSH, ZFP36L1, LGALS3, TNFRSF25, FKBP11, SLC4A10, AQP3, FABP5, ANKRD28, NR1D1, PRR5, IL17F, CD52, ID2, CCDC107, HOPX, LST1, YWHAQ, RORA, BLK, SPRY1, JAML, IL4I1, KLRB1, TMIGD2, MCAM, S100A4, LMO4, CD69, DUSP1, B3GALT2, GADD45G, CCL20, IL17A, CD40LG, CXCR6, LTB, RORC, NCR3, RPLP1, CCR6, TNF, CITED2, SLAMF1

Column: 41421_2022_445_MOESM12_ESM.xlsx-Proliferative_T-gene
Caption: By clustering T cells and natural killer (NK) cells (n = 50,871; Supplementary Table **S11**)  Supplementary Table S11 T and NK subsets Top50 DEGs
Genes (50): CKS2, DEK, TUBB, KPNA2, LGALS1, CD74, CCNB2, STMN1, PTTG1, PCLAF, CCNB1, H2AZ1, UBE2S, GAPDH, HLA-DQA1, CDC20, BIRC5, HLA-DRA, TMPO, TK1, PCNA, SMC4, DUT, ASPM, H4C3, HMGB1, TUBA1B, CKS1B, TYMS, MKI67, CDKN3, RRM2, CENPF, HMGB2, CENPE, HMGN2, TPX2, H2AZ2, JPT1, ANP32B, GTSE1, CDK1, CST3, ARL6IP1, TOP2A, TUBA1C, AURKB, NUSAP1, UBE2C, HLA-DRB1

Column: 41421_2022_445_MOESM12_ESM.xlsx-NKT-gene
Caption: By clustering T cells and natural killer (NK) cells (n = 50,871; Supplementary Table **S11**)  Supplementary Table S11 T and NK subsets Top50 DEGs
Genes (49): KLF2, CTSW, KLRD1, ZEB2, TYROBP, PLEK, IFNG, ITGB1, ADGRG1, SPON2, KLRC2, LAIR2, S1PR5, HOPX, PTGDS, EFHD2, CLIC3, CCL3, KLRF1, FCER1G, FCGR3A, PRSS23, LGALS1, GZMH, CD300A, FLNA, CX3CR1, CST7, TBX21, MYOM2, TTC38, EMP3, LITAF, PRF1, ITGB2, GZMB, PLAC8, CCL4, C12orf75, CD247, C1orf21, IFITM2, CCL4L2, ABHD17A, NKG7, GNLY, FGFBP2, CMC1, GZMA

Column: 41421_2022_445_MOESM12_ESM.xlsx-NK-gene
Caption: By clustering T cells and natural killer (NK) cells (n = 50,871; Supplementary Table **S11**)  Supplementary Table S11 T and NK subsets Top50 DEGs
Genes (49): KLRC2, CTSW, BST2, HSPA6, HOPX, MATK, CEBPD, KLRF1, LAT2, TYROBP, FCER1G, CMC1, IL2RB, KRT81, GZMA, CCL3, CLIC3, HSPB1, KRT86, TNFRSF18, AREG, SH2D1B, SOX4, IFITM3, GSTP1, TXK, XCL2, CD247, PRF1, CD63, CD7, KLRD1, NKG7, CD81, IFITM2, CTSD, XCL1, RHOB, TMIGD2, APMAP, NCAM1, EIF3G, SPINK2, CD160, LST1, GNLY, PTGDR, CAPN12, KLRC1

Column: 41421_2022_445_MOESM13_ESM.xlsx-Sheet1-Cytotoxicity
Caption: (Fig. 5a). Each subset was annotated by canonical marker genes (Fig. 5b; Supplementary Fig. **S12**)  Supplementary Table S12 T cells function preference markers
Genes (30): KLRG1, CCL5, CLDND1, HLA-DPA1, CD27, GZMH, GIMAP4, NKG7, SAMD3, ITM2C, GZMK, HLA-DRB1, CD74, PLEK, SH2D1A, CCL4, CD81, CST7, CD44, ITM2A, DTHD1, GZMA, GIMAP7, EOMES, GZMM, CMC1, TRAT1, KLF2, HLA-DPB1, APOBEC3G

Column: 41421_2022_445_MOESM13_ESM.xlsx-Sheet1-Exhaustion
Caption: (Fig. 5a). Each subset was annotated by canonical marker genes (Fig. 5b; Supplementary Fig. **S12**)  Supplementary Table S12 T cells function preference markers
Genes (28): GZMB, PDCD1, SRGAP3, ACP5, EPSTI1, TNFRSF18, AHI1, PTMS, CD38, CXCL13, TYMP, TIGIT, LAYN, IFI6, GNLY, CTLA4, LAG3, DUSP4, HLA-DRB1, ENTPD1, MYO7A, RBPJ, NDFIP2, CCL3, HAVCR2, ADGRG1, AKAP5, IFNG

Column: 41421_2022_445_MOESM13_ESM.xlsx-Sheet1-Treg
Caption: (Fig. 5a). Each subset was annotated by canonical marker genes (Fig. 5b; Supplementary Fig. **S12**)  Supplementary Table S12 T cells function preference markers
Genes (26): TYMP, BATF, GBP2, TNFRSF18, IL1R1, IL32, HLA-DQA1, RTKN2, TNFRSF9, CTLA4, GLRX, IKZF2, FANK1, LAIR2, TNFRSF1B, GADD45A, HLA-DRB1, DNPH1, IL1R2, IL2RA, CTSC, TNFRSF4, LAYN, TIGIT, CARD16, FOXP3

Column: 41421_2022_445_MOESM11_ESM.xlsx-Macrophage_function_markers-Angiogenesis
Caption: Supplementary Fig. S11a and was mapped to tumor-associated macrophages (TAMs) (Fig. 4g; Supplementary Table **S10**)  Supplementary Table S10 Macrophages function preference markers
Genes (25): TYMP, TNFAIP6, NOTCH1, FGFR1, FGF18, MMP9, EDN1, EZH2, JAG1, CD44, SPP1, VAV2, CCNE1, CXCR4, STC1, FYN, VEGFA, JAG2, HEY1, CCND2, PTK2, E2F3, VCAN, ITGAV, PDGFA

Column: 41421_2022_445_MOESM11_ESM.xlsx-Macrophage_function_markers-M1
Caption: Supplementary Fig. S11a and was mapped to tumor-associated macrophages (TAMs) (Fig. 4g; Supplementary Table **S10**)  Supplementary Table S10 Macrophages function preference markers
Genes (15): IDO1, CD86, CCL5, CXCL9, IRF5, IRF1, IL1B, IL1A, TNF, CXCL10, CXCL11, KYNU, IL6, CD40, CCR7

Column: 41421_2022_445_MOESM11_ESM.xlsx-Macrophage_function_markers-M2
Caption: Supplementary Fig. S11a and was mapped to tumor-associated macrophages (TAMs) (Fig. 4g; Supplementary Table **S10**)  Supplementary Table S10 Macrophages function preference markers
Genes (34): VEGFD, WNT7B, FN1, CTSB, VEGFA, MMP9, VEGFB, CCL18, CTSC, MSR1, FASLG, CCL20, CTSD, VEGFC, IRF4, CCL4, TNFSF8, MMP19, CCL24, LYVE1, CCL22, TNFSF12, TGFB1, EGF, CTSA, CD276, MMP14, CCL17, TGFB3, CCL13, IL4R, CLEC7A, VTCN1, TGFB2

Column: 41421_2022_445_MOESM11_ESM.xlsx-Macrophage_function_markers-TAM
Caption: Supplementary Fig. S11a and was mapped to tumor-associated macrophages (TAMs) (Fig. 4g; Supplementary Table **S10**)  Supplementary Table S10 Macrophages function preference markers
Genes (10): ID3, TREM2, MITF, C1QB, APOE, MAF, GPNMB, RUNX2, SLC40A1, C1QA

Column: 41421_2022_445_MOESM11_ESM.xlsx-Macrophage_function_markers-MDSC
Caption: Supplementary Fig. S11a and was mapped to tumor-associated macrophages (TAMs) (Fig. 4g; Supplementary Table **S10**)  Supplementary Table S10 Macrophages function preference markers
Genes (9): TCF25, RXRA, S100A12, S100A8, S100A9, FCN1, BCL3, VCAN, NR4A1

Column: 41421_2022_445_MOESM4_ESM.xlsx-down-gene
Caption: next compared DEGs between all the malignant and non-malignant EPCs (Fig. 2c; Supplementary Table **S3**)  Supplementary Table S3 DEGs (nEPC vs mEPC)
Genes (477): METTL26, OLFM4, DLK1, SLC39A4, GGCT, LTBP4, CTU1, BUB3, DDX27, SRM, EIF4EBP1, BEX3, RPS23, MRPS12, PRAP1, GAGE1, RPS18, RPS3A, RPL3, EIF3K, UQCRFS1, POMP, PPP1R1B, NDUFC2, NUDT1, FCGRT, RPL22L1, GPATCH4, PPP1R14B, AQP5, FDPS, AKAP12, MRPL51, MRPS34, RPS12, CYC1, RPL18A, PHB1, PRSS1, RPS7, EIF3H, PIH1D1, NASP, NDUFA12, RPL15, PSMD3, NAXE, PTMS, ENY2, PRAME, NDUFS2, PHGDH, GADD45GIP1, PRDX2, PPA1, NR2F6, PIGT, SNRPA, RPS19, SYMPK, ISOC2, TIMM13, SLC39A10, UBE2T, PSMB1, TIMCC, RANBP1, TBCB, RPS10, CCNB1, EIF1AX, TUBB, CCT4, HNRNPH3, SNRPD2, C1QBP, TRIM28, VDAC2, S100A11, POLR2I, CYP2B6, POLR1G, RPS15A, ATF5, RNPS1, TRMT112, PHB2, STMN1, DMWD, RPL7, RSL1D1, RPS29, RHOBTB3, H1-2, PPP2R1A, HMGB2, ELOB, NOSIP, CCT7, RPS27A, DDX39A, UQCC2, ECI1, KRT6B, CCDC85B, AKT2, H2AZ1, PYCARD, DNPH1, RPL29, FN1, SUPT16H, ATG5, S100A10, CIAO2B, SMC6, PCBD1, PSMA7, FBL, APOA1, KPNA2, EGLN2, ANAPC11, RPL7A, MRPS26, UCHL1, TIMM50, RPL35A, SF3B6, KRT17, EIF3B, RPL9, CBX6, MRPS16, SLC25A5, COX6B1, FTH1, RPL13, SELENOH, DDX21, IGFBP2, PHGR1, NOTUM, TMSB10, DDAH2, RPS5, HOXB7, COX6C, PYCR1, RARRES1, COMTD1, EEF1B2, SRI, HMGB1, S100A9, SERPINH1, SNRPG, IRF2BP1, GSTM3, S100A2, ARPC5, RPS9, ARPC1B, RPL28, CDC42EP5, BCAM, TOP2A, DDX1, ANP32E, RAN, SNRPE, CDKN3, PCLAF, ASPM, NDUFB10, RCN2, PGC, MT1G, CNPY2, DMPK, DYNLL1, SCD, APOA2, SNRPB, RBM8A, PSMD4, S100A14, BZW2, PSMB3, LSM5, CTAG2, SNRPD3, FSCN1, IGF2, DCAF13, TUFM, CENPW, RPS15, GPC3, PSMD8, RPS11, POLR2F, COXFA4L3, DMBT1, SPON2, RPL27, RPL8, RAB25, CDK1, CD9, UBE2C, NDUFA13, DCTPP1, MRPL13, TPM2, CDX1, RPL39, YWHAB, LDHA, SUB1, MT1M, NACA, PSMB4, TAGLN2, ETHE1, PA2G4, CCT2, RPL30, KRT20, TARS1, RBM42, HSPE1, NME4, SINHCAF, URI1, CYP2W1, EIF5B, LSR, PSMD2, AMHR2, RPL35, NICOL1, APOC1, CST6, RCN1, RPL23, FABP1, BRIX1, PSMA4, SKAP2, RPS16, PSMC4, ATP1B3, CEACAM5, FAU, MSLN, COX4I1, DDIT4, MT1H, TMEM147, MIB1, PRXL2A, ATP5MC1, APOE, LIN28B, FXYD5, MRPL14, MDK, POLR2K, HMGA2, PRKDC, UBE2M, RPL36A, REG1A, PDIA2, CHCHD1, PFDN4, MRPL11, NME1, EIF6, GSTP1, RPLP1, NAP1L1, CLPTM1, RPS19BP1, EPCAM, SHMT2, RPL18, ANP32B, YWHAQ, NDUFS6, ATP5F1B, AHCY, SNRPD1, SHKBP1, GAPDH, IGFBP7, RPL26, PFDN2, CENPF, UQCRH, PRDX4, HMGB3, EMP2, RUVBL1, APRT, CFL1, RPL41, RPL12, CCT6A, MDH2, TPX2, TMEM258, RPL37, ACTN4, SSRP1, COX5A, CD320, RPLP2, PLTP, LSM2, SSB, TPI1, TXN, MKI67, CISD1, RPS21, NUSAP1, RPL19, CALM3, SERBP1, NOP56, RPL37A, PTMA, RAD21, MRPL36, CDK4, PAICS, UBA2, MRPL12, H1-0, SQLE, LY6D, PDCD6, CBX5, RPL10, DRAP1, RPL24, CKS1B, TUBA1A, HSPA6, TK1, S100A13, TMEM238, PNMA5, YBX1, HMGA1, NDUFAB1, PSMB6, FABP5, RPL32, PDCD5, PKM, RPLP0, GEMIN7, ADRM1, MLF2, PDIA6, TRAPPC6A, SNRPF, SNRPA1, MZT2A, RPL6, ILF2, EIF5A, CEBPA, SMC4, RPS3, RPS17, PPP1R14A, NPW, PSMD7, S100A4, RPL22, CRABP2, MRPS35, RPS14, CPNE1, CTSZ, VPS35, FADS1, NUCLEOLIN, CCT5, FKBP4, DKC1, RPL23A, RPS24, TF, BBLN, ARID5B, OTULINL, RABAC1, QPRT, MDFI, CYBA, BLVRB, NDUFB9, UBE2S, KLK6, PLP2, PGP, RPS27, EIF3L, RPL21, RPS2, PRMT1, RPL10A, AP2S1, MRPL4, PAGE2B, EEF1D, MRPS21, MZT2B, RPS8, LAMTOR2, TOMM40, RPL13A, NIFK, FKBP10, CKS2, FOXA3, PTTG1, CACYBP, RPL31, PPIA, STRAP, CXCL5, GPRC5A, DMKN, CBX3, HSPD1, NDUFA6, CDC20, H2AZ2, RPL4, HDGF, PLD3, PAFAH1B3, CDA, FBXO2, S100A16, VMO1, CEACAM6, H1-10, DEK, PSMD1, LSM7, UBA52, EBPL, ADIRF, TUBA1B, CLEC11A, CCT3, PSMA2, C2, LSM4, CRIP1, RPSA, BANF1, MIA, UBE2I, EIF3E, EIF2S2, CYB5B, BIRC5, TOMM22, SET
